Paper: PMC11924856
Gene lists read by software from the paper's tables and supplementary files (Rummagene). Names were converted to human gene symbols, whatever the organism studied; row order is not kept.

Column: 13075_2025_Article_3532.nxml-Table_3-r
Genes (14): ISG15, RSAD2, IL7, IFI27, SIGLEC1, IFI44, CCL2, IL22, IFI44L, IFIT1, IL18, CCL5, CXCL10, MX1
